Paper: PMC11927444
Source: Rummagene, which extracts columns of genes from supplementary tables. Genes are given as human symbols even where the study used another organism, and not in the table's order.

Column: jitc-13-3.nxml-Table_2-Gene
Genes (10): ACP5 AIF1 C1orf162 CCL24 IFI30 MS4A4A PLIN2 RNASE1 SPP1 VSIG4

Column: jitc-13-3.nxml-Table_3-Gene
Genes (11): BCL2A1 CD163 CD300A CD52 FCGR3A LILRB4 MNDA MRC1 PARVG RNASE1 S100A9

Column: jitc-13-3-s001.docx-0-Marker
Genes (11): CD14 CD163 CD209 CD68 CD80 CD86 CSF1R MRC1 NCAM1 SDC1 TFRC

Column: jitc-13-3-s001.docx-2-Gene
Genes (128): ACP5 ADAP2 AIF1 ALOX5AP APOC1 ARHGDIB BCL2A1 C18orf54 C1QA C1QB C1orf162 C3AR1 CCL18 CCL24 CCL7 CCR1 CD14 CD163 CD300A CD300LF CD33 CD36 CD38 CD40 CD48 CD52 CD53 CD68 CD74 CD86 CLEC4A CLEC5A CLEC7A CSF1R CSTA CTSB CTSS CYBB DYNLT3 EIF1AY FBP1 FCER1G FCGR2A FCGR2B FCGR3A FCN1 FERMT3 FOLR2 FPR3 FYB1 GIMAP4 GMFG GPR183 GPR65 HAVCR2 HCLS1 HCST HLA-DMA HLA-DMB HLA-DPA1 HLA-DPB1 HLA-DRA HLA-DRB1 HLA-DRB3 IFI30 IGFLR1 IGSF6 IL1R2 IL1RN ITGB2 LAIR1 LAPTM5 LAT2 LCP1 LGALS2 LILRB4 LIPA LPAR6 LPXN LSP1 LST1 LY86 LY96 MCEMP1 MMP12 MMP19 MMP7 MMP9 MNDA MPP1 MRC1 MS4A4A MS4A7 MSR1 MT1G NAGA NCF2 NPL PARVG PILRA PLEK PLIN2 PPBP PTPN6 PTPRC PTPRE RNASE1 RNASE6 RPS4Y1 S100A4 S100A8 S100A9 S100B SAMSN1 SCIMP SERPINB2 SIGLEC9 SLAMF9 SLC11A1 SPP1 SRGN TIPE2 TMIGD3 TREM1 TREM2 TYROBP VSIG4 VWA5A

Column: jitc-13-3-s001.docx-3-Gene
Genes (207): ACP5 ADAMDEC1 ADAP2 ADORA3 AIF1 ALOX5AP ANPEP APOC1 AQP9 ARHGAP15 ARHGAP30 ATP8B4 BCL2A1 BIN2 BTK C1QA C1orf162 C1orf54 CACNA2D4 CAMK1 CASS4 CCL18 CCL22 CCL24 CCL3 CCR1 CCR5 CD14 CD163 CD1E CD2 CD226 CD300A CD300C CD300LB CD300LF CD36 CD37 CD40 CD48 CD52 CD53 CD68 CD74 CD84 CD86 CEP250 CLEC10A CLEC4A CLEC5A CLEC7A CPM CR1 CROCC CRYBB1 CSF1R CSF2RA CSTB CTSB CTSL CTSS CXCL5 CYB5A CYBB CYP19A1 DCSTAMP DHRS9 DNAJC15 DYNLT5 ENPP2 EVI2B FAAH2 FABP3 FABP5 FAM78B FCAR FCER1G FCGR2B FCGR3A FCN1 FERMT3 FGL2 FGR FPR3 GALM GAPT GLUL GLYAT GMFG GNGT2 GPNMB GPR183 GPR65 GPR84 HCK HCLS1 HCST HHIPL2 HLA-DMA HLA-DMB HLA-DPA1 HLA-DPB1 HLA-DRA HLA-DRB1 HLA-DRB3 HSD3B1 ID2 IFI30 IFIT1 IGSF6 IL16 IL18BP IL1RN INPP5D IQGAP2 JAML KLHL6 KMO LAIR1 LAPTM5 LCP1 LGALS2 LGMN LILRA2 LILRB4 LIPA LPAR6 LPL LSP1 LST1 LYZ MARCO MCEMP1 MITF MMP19 MMP7 MMP9 MNDA MRC1 MS4A4A MS4A6A MS4A7 MSR1 MT1G NCF2 NCF4 NCKAP1L NKG7 NLRC4 NPC2 NPL OXTR PARVG PIK3R5 PILRA PLA2G7 PLCL2 PLEK PLEKHF1 PLTP PNPLA6 PPBP PPP1R12B PRAM1 PTAFR PTPN7 PTPRC PTPRE PTPRO RASGEF1B RNASE1 RNASE6 S100A4 S100A8 S100A9 S100B SCIMP SIGLEC7 SIGLEC9 SLA SLAMF8 SLAMF9 SLC11A1 SLC38A6 SLC46A3 SLC7A8 SLCO2B1 SPI1 SPP1 ST3GAL6 STAT4 STK36 SUCNR1 THEMIS2 TIFAB TIPE2 TM4SF19 TMIGD3 TNNI2 TREM2 TXNDC11 TYROBP UCP2 VIT VSIG4 ZGLP1 ZNF446
